Paper: PMC6225645
Source: Rummagene, which extracts columns of genes from supplementary tables. Genes are given as human symbols even where the study used another organism, and not in the table's order.

Column: 12936_2018_Article_2557.nxml--Clusters
Caption: cluster-wise data of per cent mortality and knockdown (KdT50) values are given in Table **1**  Susceptibility status of Anopheles culicifacies to deltamethrin (0.05%) collected from 16 clusters of three surveys, once in before LLIN distribution (Pre LLIN survey) and twice after LLIN distribution (Post LLIN-survey I and II)% Mortality (n)C1C2C3C4C5C6C7C8C9C10C11C12C13C14C15C16
Genes (10): C12orf57, C2, C3, C4A, C5, C6, C7, C9, PLAC8, SUPT20H
